Paper: PMC11087101
Source: Rummagene, which extracts columns of genes from supplementary tables. Genes are given as human symbols even where the study used another organism, and not in the table's order.

Column: aging-16-205729-s002.xls-Table_S1-Supplementary_Table_1_226_differentially_expressed_genes
Genes (224): DYSF IL1B CAVIN2 CYP1B1 CD79A H2AC18 IER3 RBM47 LRRK2 CD3D KCNJ15 ITPRIP FNBP4 HLA-DQB1 B3GNT5 CTSZ CTNNAL1 CD27 TMEM158 NCR3 ARHGEF40 GPAT3 ORM1 PLXDC2 IL7R CCR7 LGALSL CA1 MAT2A SLC2A3 HEMGN NAMPT ITGA2B MTMR6 NFKBIZ KLHL2 IGF2BP2 XK PDE4B CD19 THBS1 C5AR1 TLE5 SKAP2 HLX HP CRIP2 FECH TCN1 SAMSN1 IL1RAP IL32 DPYD ABCA1 SLC22A4 BANF1 LHFPL2 NDUFA12 MCEMP1 CXCL8 TNFSF10 IRS2 HK2 ATP6V0E2 ACSL1 PLAUR TMED7 AQP10 FCMR HMGB2 HIGD2A CLEC4E GRAP ICOS CA4 FLT3LG CUTA PADI4 LIME1 LSM2 CA2 ICAM2 VNN1 TREM1 VPREB3 PDZD8 CEACAM6 RPS4X ITPR3 C12orf57 LRG1 PLEK2 PDK4 EIF3G BIN1 SNX10 H2BC21 LBH CD2 GADD45A EVL SNRPF NKG7 NLRC4 PLAAT4 TRIB1 ECHDC3 NELL2 ETS2 PIP4P2 TMEM88 MAL AKAP19 F5 MIF LEF1 DNAJC30 MTARC1 CLEC4D BCL2A1 MGAM GABARAPL1 CD55 AQP9 CXCL1 EGR1 PCID2 MANSC1 ITK FOS PGLYRP1 RBP7 CLC IL2RB ID3 SLC2A14 JUN BAZ2B GNLY LCN2 GPR84 NR4A2 CD79B ITGAM MPO PPP1R15A OLFM4 CXCL16 PAQR8 BNIP3L CD6 IQGAP1 TLN1 ARG1 MARCKS PYGL TAOK1 VCAN APRT CD7 MMP9 MEGF9 DUSP1 PCED1B PTGS2 CTSG ANXA3 PVRIG LRRN3 NDUFS8 TENT5C GZMK TNFAIP3 CD247 MT1X F13A1 ZFP3 CKAP4 CD96 CRISPLD2 ADM NFIL3 IRAK3 CD163 GZMM TPST1 LGALS2 SOD2 TMEM204 SLC22A15 G0S2 IL1R2 NOSIP H4C3 S100A12 GPR18 TP53INP2 MAFB TRIB2 PCSK7 PTPRCAP RGS2 PROS1 OSM GIMAP6 SH3BGRL2 MME NLRP3 IFRD1 MXD1 KLF4 BCL6 MEFV HIF1A SAP30 CSRNP1 ZFP36L1 ECHDC2 CPD CYBRD1 SIAH2 FCRLA ARL4A H4C8
